Paper: PMC7058536
Gene lists read by software from the paper's tables and supplementary files (Rummagene). Names were converted to human gene symbols, whatever the organism studied; row order is not kept.

Column: 41588_2019_562_MOESM3_ESM.xlsx-suppl_table2-Unnamed_11
Caption: from 2,954 tumors and their matched normal pairs, across 38 cancer types (Supplementary Fig. **1**)  Supplementary Tables 1–8
Genes (225): LYZ EIF3A CANX HADHB B2M DNAJC21 NIBAN2 HMGB3 FAM217A CEP128 CAPN12 SH3PXD2A NIBAN1 MRPL17 METTL5 THAP12 MYH11 GLO1 STK24 IGF1R DPYD GPBP1L1 WDR45B SERPINF1 CREG1 LRRC24 MED10 PHF20 ALDH1A1 MYL9 RAB27A ITGB1BP1 MTG2 OMA1 BNIP3L PCMTD1 TPM4 DEPDC7 FOXM1 HNRNPUL1 ARPC3 STX6 SH3BGRL2 VPS72 MAX DAPL1 DDX50 DYNLT3 GNPNAT1 CNIH4 NCKAP5L LRRC31 CMTM4 TMED2 TENM4 NCAPH YWHAB ERAP1 MAP3K13 CEACAM6 CERK MAP1LC3B CNGB3 CMTM6 S100A10 HTATSF1 SLC25A5 ARL6IP1 LYRM2 GPX7 TMEM123 CMPK1 NDUFS1 COL6A3 MYH9 RPS24 ANPEP RPS6KA3 CDCA3 LMAN1 SELENOP RALGAPA2 MTUS1 KRT5 RAPH1 CIAO2B AGR2 RBM12 ARF4 LAMP3 KRT6A NEK4 CEP290 ATP6AP2 MICU2 SLTM SKA3 TOP2A HSP90AA1 FYTTD1 MDM2 HNRNPM NAA50 ITPRIPL2 DKC1 BTF3 CHML EIF4E3 KIF23 RASSF6 HMGN4 PPP1CA BACE2 FBXO16 CDC42BPB CEP20 FCMR RNF149 ADIPOR2 NOL8 ESYT2 CENPF NME2 S100A6 MICAL2 GORASP2 SH3YL1 BCL2L2 CCT8 HDLBP ZNF664 ICE2 DUSP12 MIMS2 KBTBD2 TCF12 CD47 FEN1 SNRPD2 PPP4R1 ZNF605 FAT1 EPS8 DDAH1 ARMCX5 SNRPB SAMD5 MACF1 ARHGEF12 MYH10 RPL36AL MFN1 UBP1 SP100 TPX2 NTS BYSL LMO7 ISY1 HSP90B1 TAF1D PSME2 MYL6 AHCYL1 TMEM168 CNOT11 EIF4G1 TSPAN12 ALDH9A1 GMCL1 CDK5R1 FHOD3 SIN3A SNX3 FER ACTR1A PPT1 RPL35A ADAM9 RHBDD1 MKI67 PTP4A1 C12orf60 APPL2 PABPC1 PDS5A NCAPD2 ESRP1 TRIB2 TMED10 SNX1 LAMTOR5 ZNF765 PPDPF DPH3 FAM120A KIF1C GLUL SLC28A3 TFDP2 ACTR2 FCF1 MMP8 MAN1A2 KCMF1 HOXB2 OSBPL9 LRRC4 WARS1 HNRNPU CHD4 HINT3 DERA RPS29 TBL1XR1 USP37 TAPBP AP2B1 TP53INP1 IFI27 DEK CP STAG2 SERP1 CAPN2

Column: 41588_2019_562_MOESM3_ESM.xlsx-suppl_table2-Unnamed_29
Caption: from 2,954 tumors and their matched normal pairs, across 38 cancer types (Supplementary Fig. **1**)  Supplementary Tables 1–8
Genes (2248): METTL15 CAMKMT ARHGAP40 ADGRD1 MNAT1 ASIC2 UNC79 TMEM144 RUNX1T1 STXBP4 ADAMTS3 CA1 CPLANE1 PLPPR5 AR MMP13 GRIK5 ABCB4 F13A1 GPC5 EXT2 FKBP15 MAP4K3 SYNE1 RYR3 KRT25 RNASEH2B USP37 FIGN TMEM192 BCAS3 NEDD1 CCDC39 CSMD2 MAP3K4 ESF1 ARHGAP35 COL4A1 ANKS1B DYNC2H1 TBC1D4 PRMT8 SYNDIG1 CFAP95 FILIP1 MYO5A RAVER1 RNF216 SAMSN1 TMPRSS15 DAG1 GNG4 GREB1L TTC27 TRAPPC8 DHX8 ARHGAP15 GRIP1 NUDCD1 DST NRG3 USP13 TOP2B STAG1 CATSPERE CTNNA2 PZP TMEM132C SVOPL RTN1 PNMA8A GPR45 DHX32 MAGI1 GRM1 ROBO1 RAI14 RUNX2 RPH3A WFDC9 CSMD1 NYAP2 SCG3 MUSK BICC1 ADCY8 CAV3 LRBA CRB1 C8A PDE3A USP54 LPAR1 ATP6V1G3 MEIS1 RARB FYB1 LDHB TRPC3 IGSF1 DCT DTNB STK32B COL11A1 TFEC PDE11A SLC6A15 CD1C RNF217 KANK4 MEP1A LMX1A MOCS1 GABRB1 PKIA RARRES1 RNF150 RABGAP1L MAGI2 KIF5C PHF14 LUZP2 SLC30A6 RNF180 GABRR2 MYBPC1 DOCK4 ZNF793 WDR43 DOCK9 CFH TMEM163 HSF2BP EFEMP1 CA10 ABCB1 PCDH11X CMC1 GPX6 LAMA3 KIAA1328 GAPVD1 PDE4B SLC8A1 PAPPA XRCC4 DSCAM CDH8 OSBPL8 CAPS2 PRMT3 NCALD LRP1 FBXL2 PPP2R2B ST8SIA2 TMEM132B MAN1C1 ADCY2 SPATA16 TSNARE1 INPP4B LRRC28 PDE10A HMG20A NEK5 OR11A1 NOVA1 EDA2R CERS3 DTWD2 SCAPER HYAL4 AHNAK2 OR8K3 CC2D2A FARP2 NTM FAM171A1 SLC22A15 CACNA1D FREM3 MYO16 KLRD1 ANKRD30A SPAG16 SUMF1 MCHR2 NEK11 ESRRG CPQ RORA WDHD1 ZFAT QKI GAD2 INTS6L TNS3 TRIM5 C8orf34 CNNM2 TRPC1 SNTB1 PAK5 NOS1 ERC2 FAM185A LEMD3 RASA3 ITGBL1 LHFPL3 AXDND1 CCDC171 SSBP2 KAT2B HTR4 RIMS2 MCU CEP63 PPP4R2 PDC ASCC3 OR4D9 DPYSL3 NLRP14 ATP10D ARL15 PTPRE PSPC1 BRINP1 SYN2 SASH1 THOC1 TAPT1 CNTNAP2 TCF4 PPARGC1A CD47 HECW1 PTPRT OSTN NGLY1 PUS10 PLA2R1 PLGRKT STAU2 RGL1 DNAH14 PCDH7 RNF144B SLC4A4 ITGA8 RGSL1 COBL GIMAP7 NLRP13 TMEM106B TPO SRPRB AGR3 ANTXR2 GALNT10 HAO1 EP400 CRIM1 UGT2A3 VTI1A ARK2C NUGGC SCEL NPAS3 SEMA3D MFSD1 UTRN IMPG1 NFRKB DNAJC13 CNKSR2 SCN9A HDX STAT5B ZNF716 MBOAT1 RIGI TPH2 DRC11 ARHGAP20 TEK SPATA9 FOLH1 DCAF8L2 CENPC YWHAB ZNRF3 CACNA2D3 DDR2 NFIC ZNF365 SIK2 MFAP5 THSD7A PEX7 PLCB4 AIPL1 CPAP NAV3 MAML2 MAPT ADAM32 AVL9 ATP13A3 ADAMTS16 NOL4 ACVR1C JHY GUCY1B1 EIF4E3 COL8A1 ADAMTSL3 CDH13 TTC6 GPR85 PCDH9 APP RPS6KA6 NMNAT2 SELENOI SYT10 BMPR1B UBE2QL1 ARHGEF4 ZNF462 SNX27 NKAIN2 MASP2 ADAMTS20 UNC13C ABCG1 HYCC1 CYB5R4 KCNA5 DOCK10 TNNI3K ST18 ASIC5 GABRG1 GLI3 MSH3 PDGFRL TMEFF2 DCLK1 ADPRS TBX15 IQCJ-SCHIP1 ATP2B2 CD53 THRB CIMIP6 PAX3 FGF10 TBX20 AKT3 ZNF25 DNER MBTPS1 CHRNA7 PARP4 NDFIP2 ADGRL3 HTT ACSL4 STARD3NL PTPRO NNT PKHD1L1 TET1 FOXP1 CASP1 CYP2R1 SLIT3 EMC2 PSMA3 PRKG2 SGCZ WDR5B NTF3 KIF2A TSBP1 DYNLT2 HIVEP3 RHBDL3 NLGN1 LRRK2 DNAJC8 SOX5 CLDN18 SORCS1 SMIM26 MIA2 TUFT1 TRHR NPHP4 SRGAP2 DLG2 DTHD1 ZCWPW1 RGS18 MAN2A1 LHX9 PDSS2 ZC3H12C PCDH18 ELMO1 LYPD6 KREMEN1 TM7SF3 CLSTN2 ZNF493 ZNF81 COL23A1 NR3C2 RMC1 ARMC3 CKAP5 MCM6 EYA1 EFCAB13 PPP1R17 ANKFN1 OR10G7 MEIS2 PTRH2 ATP6V1C1 RASGRP1 ADAMTS2 KIAA1549L CADPS2 EGFR NLRP4 CNTN3 KCNK2 ZMAT4 TBC1D5 MRPL22 DTD1 KLHL4 ADGRF1 PROS1 PALLD CAMK2D SPTA1 ZNF728 ESR1 SPRR4 NPS POU6F2 SLC30A10 CCDC25 LIMCH1 RXFP1 CYRIA SERPINB4 UCHL5 HORMAD2 FAM193A PTGFR GABBR2 ALCAM SOX3 NECTIN3 LRRIQ1 KCNQ5 HHAT PRIMA1 RGS17 NRXN3 IMMP1L SUGCT SLC7A9 SLC22A3 ENPP2 ABCA13 CDH12 ADAM22 ADGRB3 DENND2C EPB41L4A LIMK1 BCAT1 METTL25 EPRS1 XYLT1 SYNPO2 MMP16 MGMT STMND1 MEI4 CFAP47 ASZ1 CSNK1A1L PXDN SRBD1 GFRA1 TIMM10B MME ADCYAP1 ABCA6 EPHB1 TTC28 BANK1 RFX6 PARD3B ST8SIA1 CFAP58 TYR INPP4A VCAM1 HS6ST3 AHI1 SP140 KIFAP3 NR5A2 NHS VSTM2A ROR2 DPT LSAMP AGBL1 MAP3K19 IGSF10 LYSMD3 TBC1D9 CDH10 GABRG2 RAD51B C12orf60 RGS7 KCNJ1 DOCK3 CCSER1 DAB1 FPR2 LATS1 AHRR BBS9 PIK3C2G TMEM50B MAP6 PKD1L2 IL1RAPL1 VEPH1 CENPQ GRHL2 PLSCR5 PDHX DCDC2 FRMPD4 SLC17A1 RIMBP2 CUL4B ZNF831 PPP1R16B ANKRD26 ZC2HC1A SNTG1 PLSCR4 TRDN MAML3 SLC16A7 SLC5A12 AP3S1 NOA1 GTF3C3 TINAG CNTN4 PRKAR1B PDCD7 ZNF568 CUL2 GC LRPPRC RNF130 SBF2 ATP10A RCBTB2 GRXCR1 RB1 AGMO PCDH17 TMEM196 COL1A2 TRPC5OS TDRD5 FAM124A SH2D4B ZBTB20 RIPOR2 UPK3B KIAA1958 PAPPA2 CDC123 IGSF5 GAS7 SLC9C1 DPPA4 NUP93 PRAMEF1 PKP2 TUSC3 NHLRC2 TAMM41 CEP85L TTLL11 DCC SI ULK4 RCL1 BANF2 TSPAN12 SLCO4C1 PTBP2 REC114 LRRC69 PIGN PTGFRN HMGCS2 GPHN DEFB110 ZNF592 GAP43 NOTCH2 RICTOR SOS2 ZNF280D ELMOD2 ZFPM2 CXCL12 EPG5 CDK14 CRTAC1 MYO10 SULF1 ST6GALNAC5 DRD2 RUNX1 COX7B2 HIVEP1 GPR37 LYST SP140L SGPP2 SLC35F4 C1QTNF7 PREPL NCKAP1 KRTAP2-4 ELAPOR2 GALNT13 ALDH1A2 ADAMTSL1 SLC14A2 GYS2 IL1RAPL2 NEO1 ENTREP2 SMOC2 PLCG2 SHISA9 SDK1 DENND1A TECRL ATP6V0E1 LIPF TRERF1 ACOXL MOSPD1 MAPK10 SLCO1B1 CPNE8 PRLR FSHR DNM3 CDC42BPB GCNT2 SP1 WDR64 RC3H1 PLPP3 PRELID2 IKZF1 TGFB2 TESPA1 OR4D11 ADAMTS17 FNDC1 PDGFC COMMD8 ITGA11 SLC4A10 RBM41 CRACD SHC1 TAF3 RAB38 RIC3 IYD BMPER HDAC8 CFAP54 CDK8 FSTL1 RALGAPA1 HACD3 CYP4F22 MTMR3 RORB AFAP1 HK2 RPS6KC1 SREK1 ZKSCAN3 SKIL FSTL5 SLC24A3 NBAS PRKCE RNF38 ADAM18 SNX18 WDR49 DIAPH2 AGPS GNAL REV3L PIK3C3 EPM2A SLC7A11 NPSR1 FAT3 CACNA2D1 ACTN4 CERT1 RFX3 B3GNT9 NFKB1 GRIA4 PDS5B BRINP2 KAT6A LAMA2 PCSK5 NCOA2 TFAP2D RAPGEF2 ADGRV1 ZNF385B AGBL3 NFASC FEM1C ANKRD62 PCDH15 JAM3 AFG2A SLCO2A1 PTPRD SNTG2 CSMD3 PRR16 CNNM1 SORL1 KMT2C SLC25A21 NEGR1 MAP2 FANCM IGSF11 ODAD2 ZNF407 CNGB3 ARHGAP17 STPG2 CAMK2B ADD3 LRGUK SPMIP7 FCRL2 TPST1 REG3G ZNF292 PCNX2 TNR CROT IMPG2 RALB SLC35E3 AP4E1 ADAM10 NALF1 POU2F1 RASSF8 ARHGAP24 TRIM44 CXXC4 KLHL7 OIT3 SYT16 PRSS58 GAS2 ZNF585A LRFN2 BMP5 RALGPS2 INTS9 TBC1D16 SCN10A MIX23 SLC39A8 OBSCN CNTNAP4 PFKFB1 RMND1 CHL1 PARP8 GYPC SUCLG2 CYP39A1 SYNJ2 NBEA ELOVL4 SORCS3 DLGAP1 WASF3 LRP1B NMNAT3 MYO5B STK3 CCDC186 ATOSA PPM1E BCAR3 SLC24A2 ZNF536 COL15A1 SLC39A11 FOXP2 TRIM67 GALNT17 SNAP91 RGS21 DGKH PTK2 DOCK2 EPB41L2 KDM4C TSPAN9 CNST KYNU CLVS2 NRG2 OR4D10 C13orf42 SLC25A36 LTBP1 DLG1 TRPC7 COG6 SLC10A7 FAM13A PKHD1 MYCT1 ANO2 PDZD2 HHIP ATP13A4 USH2A PTPRG PPFIBP1 EPHA3 VPS41 ITFG1 EHBP1 NPY BMP3 TRPM3 MYCBP2 CHEK1 PSMA8 ZFYVE28 PAM DNAI4 TPRG1 USP25 ENKUR ELMOD1 PTCHD4 DOCK8 TANC2 IFT56 TECTA ALK KCNIP4 MKLN1 ZNF827 ELAVL4 LIFR MMP2 PTPRN2 CNTFR ADAMTS9 MAPK8 NME7 WDFY4 MOK SORBS2 EIF4ENIF1 MSRB3 CERKL FHOD3 CASD1 NIM1K UBAP1L NETO2 BNC2 GRM3 GRIN2A CADM2 TPTE COL4A3 GADL1 XKR6 TRIO NRCAM STAM2 KCNAB1 ANO3 RSRC1 CD36 L3MBTL3 WARS2 VAV3 BUB1 CNTN6 CENPW PHTF1 HSPA12A MYOM2 BCAS1 SLC25A48 SH3YL1 PRICKLE1 ADAMTS14 SPANXN5 MAGEC3 FBXO16 SCGN CDYL ZBTB44 MRPS22 TPK1 CACNB2 RAD54L2 SPATA17 GRIK2 COL28A1 NCR3 DPF3 PCLO WARS1 MS4A4E SOSTDC1 CWH43 SNX25 KLHL13 FBXL17 GHR GDA CUX2 RAPGEF5 LIN7A ARHGAP6 CWF19L2 XKR4 TMX3 ST6GALNAC3 FKBP8 WDR7 SACK1B DLGAP2 HAPLN1 TSPAN7 FSIP2 DNM1L NTRK3 MRPL47 FMNL2 SRGAP1 NRXN1 RBMS1 GCLC CALN1 TBCA RALYL PRKD3 MAK CFAP61 SPOPL GARIN2 KAZN ADAMTS6 MALRD1 MAP3K13 PDZRN3 UNC5D NVL BMPR2 EXT1 EFCAB8 PXDNL ST8SIA4 LRMDA CCDC178 UTP23 CFI TRMT9B TOX MTFR1 MDFIC TYW1B MOXD1 CHUK KCNH8 TSPAN3 TENT5D ZNF98 DGKB DCBLD2 RASGRP3 KLHL6 MLF1 TRAF5 MON2 STAMBPL1 SPIDR ADGRL2 ZFAND3 SPON1 CRPPA NREP PLET1 XPO4 DENND1B LITAF DSCAML1 TSHZ2 MAN1A2 MYEF2 CADPS ARHGAP32 CDH19 MICU1 DROSHA RGS22 NCKAP1L FLT1 SCN2A JCAD TSPAN18 ZNF695 C10orf67 TMEM108 TMEM131 INSL6 ZPLD1 PATJ MBD5 SLC16A12 PRKAA2 PIBF1 KIRREL3 PDE4DIP VAT1L FAM81A THBS1 OR2L13 RNLS PLPP4 ADD2 EMCN VKORC1L1 ADARB1 APLF DNAJC6 CAMK4 MTUS1 ATG3 TG BCHE CDCA7L CTIF FBN1 SNX10 DPP6 NR1I3 HNF4G UXS1 GANC PPP3CA MEGF10 DACH1 ADK CCBE1 TMEM135 TCF7L1 NKAIN3 NCAM2 NCAM1 THSD4 HMGCLL1 KCND2 GRIK4 SLCO6A1 MEF2C NLGN4X OTOA AKAP6 TENM1 PLCXD3 RNF13 SYT14 MAP4 DIS3 USP31 GALNT8 PLA2G4A QTMAN FGF12 SPSB4 ZNF676 CRIPTO3 PID1 ATF2 FOXO3 PLPPR4 TNFSF11 SGCD ATP6V0D1 SLC26A7 FBN2 GALNTL6 DYTN LAMB4 DGKI POLQ LEPR ARB2A GDAP1L1 RASAL2 ACBD6 SSPN PLXNA4 MAPRE2 MSR1 HTR2C LRCH1 MACROD2 SCGB1D4 OLR1 DNAH11 SATB1 PLXDC2 FYB2 PHACTR2 BACE2 RIT2 SEMA6D IL3 WASHC3 LRRC3B GRID2 KCNH5 RFTN1 DNAH8 SUV39H2 VPS13B ADIPOR2 PLCXD2 PCDH19 NR1H4 GLCCI1 MMP26 ERO1A PRKD1 NTRK2 BCKDHB PTPRK TMEM132D GUCY1A2 LMBRD1 NUDT4 PPP1R1C TTLL9 ADAMTS5 COL24A1 DIRAS2 ADCK1 LOXHD1 UBR1 NCS1 FSD1L PDCD1LG2 MYBL1 KIF6 TBC1D15 JAKMIP1 STK32A KCNQ3 KIAA1217 SLC35F1 DNAH6 ACSM4 ANKRD12 KCNC2 F9 AFF2 ZNF879 PM20D2 GPR19 UNC80 SATB2 DCHS2 MACROH2A2 PCSK2 ERBB4 UNC5C FAM13C CLVS1 CACNA1C ACSS3 CD163L1 FARS2 ARSB BEND7 CAB39L CD2AP ITPR2 UGGT2 NCOR2 CALD1 SUPT20H ITSN2 SHOC2 AKR1E2 TRIM37 ZFYVE1 YIPF1 KIR3DL3 KBTBD12 ANO4 CDK13 OPCML TRPC5 NUP210L KCNJ3 KCTD16 SGIP1 POPDC2 LPIN1 NAV2 PEPD MYRFL TMC1 CCDC102B HADH TRHDE CPED1 APOOL RSPO3 NXPH2 CD1A MPP7 CPNE4 APOB DTNA TFDP2 FGF14 TNRC6A RGS13 BTC NELL2 OR4K14 RASGRF2 SMOC1 EBF2 WRN MAGED1 POTEA XIRP2 COLEC12 DDX10 DHRS9 ABCA10 ABI3BP CGNL1 TACR3 LARP1B VBP1 GABRB3 EVC2 RTTN GRIN2B NEK10 DRGX ARFGEF1 CSRNP3 ARL6IP6 ARHGAP10 CACNB4 ATG5 SLC39A10 PSME4 KIAA0825 RACGAP1 ADAMTS18 DOK6 COL4A4 ZMYND11 LGMN ACSL1 GJB7 PRKCH KCNH1 TBC1D22A RNGTT HSDL2 UBR2 CPB1 CEP70 KCNS2 SPOCK3 MTRR MRPL1 SETD5 HDAC9 HPSE2 ASTN2 MYO1H GRIK1 PCED1B TNIP3 ERC1 HMCN1 OPRM1 ZNF675 NKAP FGGY CDH9 ZBBX CHRM3 ELAVL2 CAP2 GRID1 LRRC4C CES5A KDR EXOC4 PRIM2 NEXMIF MYH15 CACNA1E POLA1 GMPS DCX LRRIQ3 SAXO1 BDP1 SCN3A ADAM23 SLC38A11 UTS2B ALMS1 COL4A6 CST7 TSGA10 SKAP2 SPOCK1 POSTN MID2 SRD5A2 ARPP21 KIF26B DAAM1 TMOD1 PLCL1 SNCAIP BLTP1 ITGA9 PDE1A ARHGEF9 SHANK2 ADAM12 HEPH CRYGD NINL PIGK CD163 PHACTR3 CDK17 SLC1A6 GRM8 GPC6 RHOJ GFRAL HAVCR2 MDGA2 GALNT2 MUC19 MYO3B PTPRR SYT9 CARMIL1 ZFP82 FER VWA3B SLC15A5 ADRA1A GOLM2 KLHL29 CLEC4E SHC4 DACH2 DLC1 DNAH5 PHF21A COL14A1 FRMD6 RALGAPA2 TTC29 SOS1 RIPPLY2 PACRG GPR158 ATP13A5 YLPM1 RGS3 TLK1 KCNB2 TRIM55 ZNF215 EPSTI1 APPBP2 ABCC12 STK33 ACOT12 TCERG1 RASGEF1A RAD1 WDR26 SUCO EYA2 PIK3CA TMEM184B RAB2A XDH S100A3 CFAP53 GRK3 CYSLTR1 ROBO4 LYPD6B WDR17 TENM2 DMD CDC42BPA ANO9 LINGO2 ADCY1 NOX4 RXFP2 COL4A5 FIP1L1 CDH20 AK5 PCBP3 CALU DCUN1D4 PCCA PRKN TERB1 MERTK ANOS1 MED13 LHFPL1 CACNA1B ZPBP FRYL RDX ZNF804A CFHR3 LINGO1 CUBN ACVR2A VIPR2 OCA2 MCF2 SNX16 PAH MYO3A PRTG EDNRB BACH2 SVIL RB1CC1 COBLL1 ZNF117 SKIC3 TMEM273 XPO6 MYO1D ROBO2 SCN7A DCN FAM174A CSGALNACT1 SVEP1 VPS8 PDE1C VWA8 ANKRD39 PFN2 NEXN JAM2 FTO COL12A1 ZSCAN23 BTK SLC22A16 SMARCA2 NSMAF FAP TMPRSS11B ARHGAP21 EDIL3 RAB28 MYRIP ARHGAP31 ARHGAP42 TRAPPC9 CRISP1 ELOVL6 TBL1X GOLGA8A CACNG7 LMNTD1 FOXJ3 IKBIP PLXNA2 FAM135B CLEC5A POT1 LRFN5 SLC9A9 METTL4 ZFP37 SLC17A6 ZHX2 NARS2 MCEE ENOX1 FAM81B PTPRM SGCG ANO5 ETV5 SRPX SMAP1 C14orf132 EBF1 ADGB BTNL8 SON LCT CD109 FAT4 EIPR1 OR9Q1 GPRC6A CTNNA3 DOCK1 GALNT11 METTL9 FAM107B MLH3 NEBL CNTNAP5 ZDHHC21 PLCB1 TRPM8 PLCH1 SMARCAD1 MTCL3 PHACTR1 ZNF804B CHN1 CD200R1 PGBD5 SPTLC3 OR6K2 RADX PRKG1 CEP152 ZMIZ1 KHDRBS3 ANK2 BTG3 LPP OSBPL6 CYP7B1 PLPPR1 TAFA2 SIK3 KRABD1 RTN4 CBLN2 MPPED2 FAR2 RIMS1 TBC1D8 CDH11 GBE1 ENPEP TRDMT1 GNGT1 SPRR2B CD33 EXOC2 MUC7 ZNF461 MEIOC ACTN2 RTCB EEF1AKMT1 ADAMTS12 GAB3 ASAP1 LHFPL6 TLE4 EHMT1 RGS20 WWOX GALC RAB3C PRKCQ AGPAT4 DNAI1 FAM47E SIPA1L2 SEMA3A NTNG1 VPS35L ATP6V1H ADHFE1 CDYL2 LBH GRB14 DYNC1I1 JAK2 MYO6 FN1 LNX2 IL13RA1 SRRM4 DNAH7 ITGB3BP PLEKHF2 LAMA1 ATXN7L1 FAM110B NDST3 TMTC1 EDEM2 COL22A1 PASD1 ADAM29 C12orf42 AGTR1 SORBS1 CCNY ZNF626 CLIP4 ARHGAP25 PXT1 OLFM3 LONRF2 ADGRL4 MCC MYT1L KHDRBS2 SLC30A8 DNAJC5B ASB14 GABRG3 LRP12 ZFYVE26 ROS1 MGAT4C EFR3A PDE8A REDIC1 AQP8 SND1 TSPAN5 AMBRA1 RSPO2 STIM2 CEP350 EPB41L5 NR0B1 OXSR1 L3MBTL4 ADH1B TENM4 TENM3 SLIT2 DNAJC1 EIF4G3 PLEKHA5 ICE1 RNF128 CHM ATP2B4 CNTN1 NDST4 BTBD9 SPACA7 FRMD4A SEZ6L PDE7B PIAS2 HEPACAM2 SHANK1 CHCHD3 USP34 SPECC1 ADAMTS19 CACNG3 DDI1 RETREG1 BTBD19 XKR9 AOAH DISC1 IFRD1 HCRTR2 BRF1 TMEM67 RBFOX1 SUPT3H DBX2 SREK1IP1 DEUP1 PLD5 EFCAB6 UBE3B PDPN ARHGAP26 ATRNL1 CCDC150 CHRDL1 GRIA1 CEP290 GCSAML TSHZ3 CADM1 CHORDC1 FMN2 PHIP CNGA1 NXPH1 LYRM4 MACF1 BBX GREB1 RAPGEF4 SCML2 BOD1L1 ZEB1 ITGA1 ANTXR1 TEAD1 NXF3 CDH4 SEMA3E PRDM5 OSBPL10 EXOC6B LCP1 PIEZO2 HERC2 ARIH1 PAG1 STK38L ZRANB3 GARNL3 CDHR1 TMEM178B LGR5 NECAB1 TMTC2 SPRED1 MYCL NIN H1-8 DYM RCN1 NRG1 ST6GAL2 FAAH2 AUTS2 SNCA TMEM182 CLDN14 JPH2 C4orf33 TTC7B PDZRN4 RGS6 VGLL3 PTN SYT1 SNRPN RASEF PRDM9 SAMD12 MCAM ICA1 SWI5 NFKBIZ TSPAN2 ZNF470 STXBP5L FRRS1 SANBR KCNH7 TMEM117 PRKAG2 CFAP91 CTNND2 CILK1 MMP8 COL5A2 KALRN MTF2 IFNA14 KLHL1 ARL5B PTPN13 LILRB1 SECISBP2 KCND3 MAST4 SCAMP1 CEP192 IKZF2 CHSY3 EML5 SYN3 RIMS4 LRP2 LDB2 WASF1 UBE2E2 SLC12A1 TCF12 LRRC7 WDR70 IL7 MID1 KCNMA1 SLC38A1 SHROOM4 RTL5 ZNF678 KCNK9 OTUD4 GRIK3 XPNPEP3 CASP12 CPA4 UBE2D3 ZNF618 ALDH1L2 C2CD3 GPR63 SRSF12 CPE PHF21B ARHGAP22 KCNT2 GABRA1 SH3GL2 CCDC122 YWHAZ OXR1 ANK3 DIAPH3 CHD2 HGSNAT SHTN1 CPEB1 ZNF277 CCDC60 XXYLT1 SFMBT2 HTR7 NR4A3 VRK2 MLIP ZNF257 ACADSB TAFA4 PRR5L SPHKAP CFAP299 HS3ST4 CYTIP WDFY3 ITPRID1 RELN PARD3 HECTD4 GPAM NUMB CEP112 CCDC148 PPP1R9A AP3B1 THSD7B CCNG2 FREM2 EDA LARS2 SMYD3 CHODL CHD7 SLC2A12 KLHL32 ALX4 TMEM165 ZCWPW2 NOB1 LEKR1 SCN8A SLC44A5 COL4A2 PTDSS1 KCTD8 ATRN ZBTB7C CREB5 TPTE2 TMEM232 PPM1L STAC SLC2A13 CLASP1 MTMR7 CCDC149 CCDC172 PHLDB2 MLLT3 JMJD1C CFAP43 ATF7IP STON1-GTF2A1L ANO10 MECOM RYR2 AADAT HBG2 PNISR FAXC NSUN7 IPO11 ZNF775 CBL RERG PLK2 CWC27 GABRB2 PCM1 PIGZ GPM6A ZBTB16 SPA17 SESTD1 HTR1E SENP7 C1orf87 WDR89 ATP8A2 ZNRF2 CNBD1 PPFIA2 ASH1L ITGAV CHN2 PLEKHM3 OR10G4 DPYD SCAI HCN1 JAKMIP2 RBMS3 TRAPPC11 DPP10 CALB1 COL25A1 LDLRAD3 MMRN1 MSI2 RFLNA CSTPP1 TRPC4 ZNF385D RGMA OXCT1 CHI3L2 COPB2 DCDC1 CYLC2 PTPRQ ROCK1 CHSY1 LCA5 NAALADL2 FSIP1 FRMD3 SLCO5A1 THOC2 CDH2 KLF12 OTOGL GMDS AMMECR1L CDK15 FBLN1 GAB4 NEDD4 BRINP3 SHROOM2 PTPN11 LPA SLC35F3 PNLIP PEX5L JADE1 GSTA5 TIAM1 FHIT PRPS1 DOK5 TMEM71 PELI2 NR3C1 HSF1 AMPH PREX2 KCNU1 EOGT ABCC5 CAPN13 SDCCAG8 MPDZ NID2 RP1 ABL2 TASP1 PRDM14 CCDC91 ZNF813 BABAM2 RXRG AKAP7 ZNF709 COL21A1 RAB11FIP2 CDH7 ZNF254 DDX18 PRCP SMC6 RNF144A BCL10 JDP2 MTUS2 EYA4 SNX24 EYS MUC16 GRM5 SEMA5A TMEM164 ITPR1 ITIH5 KIF16B FBXW7 KIF13A UPP2 CELF2 ARRDC4 BICRAL NETO1 FBXL7 AFF3 FGF13 SPAM1 ATP8B4 HUWE1 NT5DC3 CDH18 GRM7 AGBL4 WDPCP NRK ASTN1 STOX1 XKR3 EPHA7 GPATCH2 PKNOX2 MCTP1 ATP10B TRAT1 LGALS12 TNPO3 ARAP2 CEP128 PCYT1B EPHA5 ODR4 SEMA3C SUB1 MAN1A1 SETBP1 TNIK IL1RAP GM2A PALS1 PDGFD ACYP2 CRLF2 IMMP2L PAK3 ZNF521 SLC26A4 KANSL1L GABRA2 SPACA1 PDE4D C1orf21 ACP2 ZNF280C ANKRD28 OR5V1 CNTN5 COL19A1 UBE2Q2 FMR1 NALCN PIP4P2 TRPS1 RPGRIP1L SH3BGRL CALB2 PTGER3 MAP3K7 LRRTM4 NAV1 USP15 CAMTA1 HYDIN ARHGAP44 NFIA NUBPL PLCL2 AQR ATP8A1 WT1 SPMIP2 TRABD2A AKAIN1 MEOX2 CDK19 ZEB2 UBR7 SLC17A8 PPM1H S100Z FOCAD C10orf90 HECW2 CLCN3 DKK2 ERG USP2 EPHA6 KLHL27 UBE2D2 DNAH9 CALCR XRCC5 GREM2 CRISPLD1 GNAQ OSBPL5 PTPRC TENT2 RHOBTB3 ARHGAP28 CHD6 ST3GAL6 HIBADH FHDC1 HSPBAP1 TIAM2 SUGT1 ZNF730 BOC TRPC6 CRACR2A CELF4 HS3ST3A1 EMID1 SLC2A14 CCDC7 URB1 TDRD15 TSHR PDE6C ZNF487 CCN6 TLL1 GNG2 NELL1 TAFA1 SLCO1A2 STPG1 ZNF331
